Paper: PMC12206918
Source: Rummagene, which extracts columns of genes from supplementary tables. Genes are given as human symbols even where the study used another organism, and not in the table's order.

Column: 41423_2025_1292_MOESM2_ESM.docx-0-Gene_name; 41423_2025_1292_MOESM3_ESM.xlsx-Figure_5-WT_mice_qPCR
Genes (99): ADAM8 ALDH1A3 ANXA2 APBB2 APOBEC3B ASNS ATG12 ATG16L1 ATG7 BCAM BCAR3 BIRC5 CA12 CAB39 CAVIN2 CCDC9B CDCA2 CDK6 CDV3 CERCAM CGAS CPA4 CPNE2 CROCC CYGB DCBLD1 DCTD DKK3 ENDOU EPPK1 EXTL3 F2R FANCA FGD6 GLMN GSDMD GSTT1 HEPHL1 HERPUD1 HSD17B2 IFIH1 IFRD2 IL1A IL1RN IL6ST INHBA IRF6 ITPKC JPT2 JUN KIF20A KYNU L1CAM LAMB2 LARGE2 LPXN LZTS2 MMP9 MTERF3 MTSS1 MVK NEDD4 NFIA NOTCH1 NR2F2 NUDT15 NUSAP1 OGFOD1 PDCD6 PPM1F PPP1R14B PSAT1 PTGR1 RAB7B RSU1 S100A10 SACK1D SDR16C5 SERPINB2 SGTB SH2D4A SQSTM1 SRR STAP2 STBD1 TENM4 TMEM132A TPMT TRADD TRAF2 TRIM16 TWSG1 TYMP TYSND1 UBXN1 UFM1 UGDH USP3 ZNF121
